Paper: PMC9513395
Source: Rummagene, which extracts columns of genes from supplementary tables. Genes are given as human symbols even where the study used another organism, and not in the table's order.

Column: fonc-12-925537.nxml--Unnamed_0
Caption: order to explore possible mechanisms through which STATs can contribute to pan-cancer pathology ( **Table 2**)  The top 20 similar genes of each STAT family geneTRIM38SP1CASP8NUMBBAZ2AIRAK4PLEKHM1PRREB1ARHGAP27ALPK1NONOP2KMT2DGMIPELF1TRIM56RP11-295D4.3PHYKPLGIT2RP11-274B21.2ITSN2
Genes (8): OCA2 STAT1 STAT2 STAT3 STAT4 STAT5A STAT5B STAT6

Column: fonc-12-925537.nxml--STAT1
Genes (19): APOL6 DDX60 DTX3L EPSTI1 GBP1 GBP5 IFIH1 IFIT3 IRF1 LAP3 OAS2 OAS3 PARP14 PARP9 SAMD9L TAP1 TAP2 TRIM21 UBE2L6

Column: fonc-12-925537.nxml--STAT2
Genes (20): ADAR BAZ2A BTN3A1 DTX3L FKBP15 IFIH1 MX2 OAS2 OAS3 PARP12 PARP14 PARP9 RNF213 SAMD9L SP100 SP110 STAT1 TRIM22 XAF1 ZFYVE26

Column: fonc-12-925537.nxml--STAT3
Genes (20): ACBD3 ADAR ASXL2 EFCAB14 FBXW2 GOSR1 KPNA6 MAP3K2 MFAP3 RBM12 SEC23IP SEC24B SLAIN2 SP3 SPTY2D1 STAM2 STX17 SUSD6 THRAP3 TRIP12

Column: fonc-12-925537.nxml--STAT4
Genes (12): AKNA CD40LG CD6 CLEC2D LY9 NLRC3 PARP15 RASAL3 SAMD3 SLA2 SLAMF6 SLFN12L

Column: fonc-12-925537.nxml--STAT5A
Genes (18): BTK CARD8 DOCK2 FAM78A FMNL1 GAB3 GIT2 INPP5D LYL1 NCKAP1L NRROS PIK3CD RIN3 SETDB2 SPN STK10 TMC8 TMEM106A

Column: fonc-12-925537.nxml--STAT5B
Genes (16): CARF CREBRF EZH1 FAM13B GIT2 KANSL1 KMT2A NKTR NR2C2 PIKFYVE SENP7 TENT2 TSSK4 TTBK2 ZNF445 ZZEF1

Column: fonc-12-925537.nxml--STAT6
Genes (16): ALPK1 ARHGAP27 BAZ2A CASP8 ELF1 GIT2 GMIP IRAK4 ITSN2 KMT2D NUMB PHYKPL RREB1 SP1 TRIM38 TRIM56
